Paper: PMC3254647
Source: Rummagene, which extracts columns of genes from supplementary tables. Genes are given as human symbols even where the study used another organism, and not in the table's order.

Column: pone.0029923.s003.pdf-0-Unnamed_1
Caption: of the ancestral structural rearrangements for the presence of breast cancer-related genes (summarized in **Table S1**)  In silico analysis of breast cancer related genes present in the most representative rat breakpoint regions, and its correspondent human homolog. (PDF)  Click here for additional data file
Genes (17): ANXA7 APEX1 BCAR1 BCL2 BMP4 CAD CDH1 CDH13 CTSB GNRH1 MMP14 PTGES PTK2B RHOB RXRA THRB ZFHX3
